Paper: PMC11877243
Gene lists read by software from the paper's tables and supplementary files (Rummagene). Names were converted to human gene symbols, whatever the organism studied; row order is not kept.

Column: jitc-13-3-s004.xlsx-TableS1-Unnamed_6
Genes (281): BTK, CDKN2A, FGF6, SOX9, RAD51C, MUTYH, DOT1L, FGF23, FUBP1, RET, MDM4, QKI, CD79A, FLT1, CBL, MYCN, CTNNA1, MAP3K1, PIK3R1, CUL3, SPEN, RAD51B, SMARCB1, PDK1, NOTCH3, RAC1, KDM6A, DDR1, EPHB4, ASXL1, FOXL2, BCL2L1, ERBB3, NTRK2, FANCL, MYD88, TBX3, PRKAR1A, KMT2A, ERCC4, CCNE1, EMSY, DNMT3A, KEAP1, SYK, PIK3CA, FGF12, FGF10, NFKBIA, IRS2, PBRM1, LRP1B, SOX2, BCOR, RNF43, MEN1, LYN, CREBBP, FGF19, MYC, AKT2, MYCL, FGF3, PTCH1, NF2, KIT, IRF2, FGFR1, TEK, HRAS, IKZF1, RAD51D, LTK, MAP2K4, SNCAIP, TYRO3, MERTK, MST1R, FGFR2, TENT5C, BCL6, JUN, ERG, TNFAIP3, TP53, FANCC, PTPN11, BCL2, GATA4, ARAF, ATM, NBN, KDR, NF1, PIK3C2G, DIS3, ARFRP1, XPO1, SUFU, FBXW7, TERT, CHEK1, KEL, CCND3, CD79B, NRAS, MITF, CTCF, MRE11, KDM5C, BRCA2, SMO, HGF, STAT3, CEBPA, ERBB4, MCL1, ATRX, CYP17A1, TIPARP, CDKN1A, GID4, CD274, H3-3A, CDK6, KLHL6, JAK1, FANCA, WT1, CBFB, SRC, CDKN2B, IKBKE, CSF1R, IDH2, MKNK1, BRD4, MPL, NPM1, BRAF, AXIN1, GATA3, TSC1, PIK3CB, SDHA, ERRFI1, PIK3C2B, BTG1, EGFR, MET, CDK4, CCND2, MLH1, INPP4B, PDGFRB, RARA, ACVR1B, MAP3K13, FAS, DAXX, ARID1A, TGFBR2, FH, ABL1, NTRK1, PARP2, PMS2, CTNNB1, CRKL, CDKN1B, BRCA1, PARP1, CDC73, PRKN, VEGFA, DDR2, BAP1, SF3B1, PPARG, MSH6, CCND1, FLCN, KDM5A, CUL4A, RAD52, ATR, ZNF703, NKX2-1, REL, NFE2L2, CIC, APC, FANCG, BCORL1, POLE, SDHC, FLT3, GRM3, TNFRSF14, MAP2K1, CHEK2, NOTCH2, POLD1, STAG2, AKT1, CDK12, PRDM1, HNF1A, TET2, SPOP, MDM2, CDH1, SMARCA4, AR, PAX5, GNAS, AURKA, ESR1, AMER1, PDGFRA, RAD54L, IDH1, ALK, EZH2, PRKCI, PPP2R1A, MTOR, STK11, BCL2L2, GSK3B, IGF1R, FGFR4, ERBB2, RAF1, RICTOR, ALOX12B, PARP3, NTRK3, NOTCH1, SETD2, MAP2K2, RPTOR, IRF4, GATA6, HSD3B1, PDCD1LG2, FGF14, EPHB1, JAK3, MED12, MEF2B, XRCC2, AXL, GNA11, KRAS, EP300, KMT2D, SMAD2, ZNF217, TSC2, VHL, FGFR3, JAK2, ROS1, EPHA3, PALB2, PTEN, SMAD4, GNA13, RBM10, U2AF1, AKT3, GABRA6, CDK8, RB1, FGF4, BARD1, MSH2, CARD11, BRIP1, CASP8

Column: jitc-13-3-s004.xlsx-TableS4-gene
Genes (286): GRM3, CD79A, FANCL, AURKB, JUN, DDR1, KIT, CDKN2C, CIC, FGFR2, FUBP1, HNF1A, ABL1, FGFR4, RAD51, PBRM1, IDH2, BAP1, CDKN1A, REL, ATR, EWSR1, TSC1, CDKN2A, GSK3B, SMAD2, MAP3K1, FH, JAK2, CCND1, BRCA2, BCORL1, TP53, PTCH1, BTK, CCNE1, ARAF, ETV6, ESR1, CUL4A, PIK3CA, CTCF, EPHB1, NOTCH3, SOX2, MITF, BRAF, EPHA3, GNA13, ETV5, ERBB2, CTNNA1, AKT1, BCL2L1, FGF4, CTNNB1, ROS1, RAD51C, PDGFRA, BCL2, GATA3, AXIN1, MYD88, POLD1, NOTCH1, PPP2R1A, HSD3B1, PDK1, GABRA6, NTRK3, FOXL2, LTK, CSF1R, FANCG, NF1, GNAQ, DAXX, BCL2L2, RAD52, BRIP1, KDM6A, RAC1, NRAS, WT1, TNFRSF14, ZNF703, CDK6, SNCAIP, JAK3, MST1R, CD79B, TYRO3, FGF19, ASXL1, MET, IRS2, IRF4, ZNF217, FGF10, PMS2, ARFRP1, TBX3, CDC73, SMO, NFE2L2, PRKCI, MPL, GNAS, TMPRSS2, PARP3, PRKAR1A, AXL, MDM2, TENT5C, MKNK1, STK11, AR, SMARCA4, MSH2, TET2, PIK3C2B, MTOR, AKT3, DDR2, SDHC, ATRX, CBFB, PARP2, STAG2, CUL3, RET, CRKL, ERG, QKI, TGFBR2, ERCC4, CCND3, PIK3CB, MAP2K1, PTPN11, KDM5A, RNF43, RAF1, MCL1, IKBKE, AURKA, CARD11, EGFR, BTG1, SMARCB1, TIPARP, ARID1A, PIK3R1, SOX9, CBL, PDCD1LG2, ERRFI1, MYCN, SMAD4, EPHB4, KLHL6, KEAP1, HRAS, LYN, XPO1, SDHB, APC, NF2, IKZF1, IRF2, TSC2, NKX2-1, RARA, BCR, CCND2, FGFR1, ACVR1B, KDM5C, BARD1, TEK, CHEK2, GATA4, PARP1, CEBPA, DNMT3A, ATM, FBXW7, IGF1R, MEN1, RBM10, KEL, CDK12, DIS3, EP300, SOCS1, FLT3, RAD51D, MUTYH, BRD4, PALB2, FGFR3, AKT2, GNA11, ALK, JAK1, RAD51B, VHL, GATA6, U2AF1, SDHA, MEF2B, VEGFA, POLE, MDM4, BCL6, FAS, STAT3, MED12, NPM1, EZH2, RPTOR, MAP2K2, FANCA, PTEN, MSH6, CDK4, FGF3, XRCC2, H3-3A, CDK8, CDKN1B, FGF6, SUFU, HGF, BCOR, PPARG, PDGFRB, CHEK1, INPP4B, ERBB4, FLT1, SYK, SETD2, NTRK2, RB1, PIK3C2G, CASP8, FANCC, FGF23, SPEN, TERT, MYC, MERTK, ETV4, MAP2K4, FGF14, MLH1, PRDM1, CD274, FLCN, SDHD, IDH1, CDH1, CYP17A1, SF3B1, ERBB3, CREBBP, NBN, DOT1L, TNFAIP3, RAD54L, NTRK1, KRAS, ALOX12B, KDR, RICTOR, NOTCH2, PAX5, MAP3K13, BRCA1, NFKBIA, SRC, FGF12, SPOP, EMSY, CDKN2B

Column: jitc-13-3-s004.xlsx-TableS5-Binary
Genes (39): CARD11, IKBKE, CSF1R, ASXL1, CD79A, RAD51C, FAS, BARD1, STK11, TP53, NKX2-1, PBRM1, FLT1, CEBPA, FGF10, GABRA6, MLH1, HRAS, BRIP1, STAT3, BRAF, U2AF1, BRCA2, ACVR1B, TSC2, TSC1, NOTCH3, RBM10, ALOX12B, CDKN2B, BTK, SOX9, SOX2, ESR1, EZH2, RARA, CTNNA1, IDH1, CDK12

Column: jitc-13-3-s004.xlsx-TableS5-Unnamed_1
Genes (35): HRAS, BRCA2, FAS, FOXL2, TSC2, CTNNA1, PBRM1, FGF10, U2AF1, CDKN2B, STK11, CUL3, CD79A, JAK1, MYC, HSD3B1, GNA13, TERT, BRAF, RAD51C, SDHC, GABRA6, IDH1, ASXL1, NKX2-1, BARD1, BRIP1, RBM10, MLH1, CCNE1, FLT1, BTK, RARA, TP53, IKBKE

Column: jitc-13-3-s004.xlsx-TableS5-Unnamed_2
Genes (36): FOXL2, BRCA2, CDKN2B, CEBPA, STK11, POLE, MLH1, BRIP1, TSC1, BRAF, TERT, ACVR1B, IDH1, FLT1, ALOX12B, KRAS, GNA13, BARD1, FGF10, PBRM1, TNFAIP3, RAD51C, U2AF1, CSF1R, CARD11, CD79A, IKBKE, ABL1, VHL, HRAS, ASXL1, FAS, CCNE1, NKX2-1, CTNNA1, TSC2

Column: jitc-13-3-s004.xlsx-TableS5-Unnamed_3
Genes (37): GNA13, POLE, STAT3, CDKN2B, CEBPA, QKI, MDM4, NFE2L2, IKBKE, PDGFRB, ALOX12B, SOX9, PARP1, BARD1, TERT, CARD11, GABRA6, TSC2, FANCC, SDHD, BRAF, STK11, NOTCH3, HRAS, VHL, BRCA2, CTNNA1, ABL1, ASXL1, FLT1, TSC1, U2AF1, IDH1, FGF10, CCNE1, BRIP1, PIK3CA

Column: jitc-13-3-s004.xlsx-TableS5-Unnamed_4
Genes (43): PDK1, SOX9, BRIP1, TNFAIP3, BRCA2, NOTCH3, BRAF, TSC1, PDGFRA, NKX2-1, GNA13, MLH1, HSD3B1, SDHC, GID4, IKBKE, KRAS, FAS, CTNNA1, VHL, TSC2, ASXL1, FGF10, TERT, NFE2L2, CDK12, HRAS, FLT1, ALOX12B, CDKN2B, PDGFRB, U2AF1, STK11, EZH2, RAD51C, MAP3K1, DDR2, XRCC2, CD79A, BTK, FOXL2, BARD1, IDH1

Column: jitc-13-3-s004.xlsx-TableS5-Unnamed_5
Genes (36): TERT, PARP3, TSC2, HRAS, BARD1, ACVR1B, NOTCH3, SDHC, CTNNA1, CARD11, VHL, BRAF, KEL, AKT2, U2AF1, POLE, CD79A, STK11, GNA13, IKBKE, BRIP1, GABRA6, ASXL1, TSC1, FAS, NFE2L2, CEBPA, IDH1, NKX2-1, ABL1, BTK, CDKN2B, ZNF703, FGF10, FLT1, BRCA2

Column: jitc-13-3-s004.xlsx-TableS5-Unnamed_6
Genes (32): HSD3B1, BRAF, FOXL2, BTK, FAS, CTNNA1, PDGFRB, FGF10, PDK1, BRIP1, BRCA2, CD79A, MLH1, CDK12, ASXL1, BAP1, TERT, ACVR1B, RAD51C, ALK, PBRM1, BARD1, IDH1, EZH2, VHL, KEL, FLT1, STK11, CDKN2B, U2AF1, HRAS, ALOX12B

Column: jitc-13-3-s004.xlsx-TableS5-Unnamed_7
Genes (38): CCNE1, TSC2, TSC1, BRAF, FAS, STK11, HRAS, PDGFRB, NKX2-1, PARP3, FGF10, SDHC, CARD11, CTNNA1, MLH1, CD79A, BARD1, PBRM1, ZNF703, RARA, CDK12, U2AF1, IKBKE, BRCA2, VHL, NOTCH3, BTK, ASXL1, BRIP1, KEL, CDKN2B, ALOX12B, MAP3K1, POLE, ERRFI1, RAD51C, IDH1, FLT1

Column: jitc-13-3-s004.xlsx-TableS5-Unnamed_8
Genes (35): CD79A, BRIP1, ABL1, FGF10, ASXL1, BRCA2, BRAF, TSC2, GABRA6, CEBPA, CARD11, POLE, BARD1, KEL, CTNNA1, GNA13, STK11, NKX2-1, NFE2L2, VHL, FLT1, ZNF703, IKBKE, CDKN2B, TSC1, BTK, FAS, AKT2, U2AF1, PARP3, HRAS, IDH1, ACVR1B, NOTCH3, SDHC

Column: jitc-13-3-s004.xlsx-TableS5-Unnamed_9
Genes (37): NBN, CD79A, NKX2-1, FOXL2, STK11, PDGFRB, GNA13, ALOX12B, IKBKE, RBM10, MYC, PDK1, U2AF1, PBRM1, MLH1, CEBPA, FAS, BAP1, RAD51C, CTNNA1, PAX5, BCL2, FGF10, BRIP1, CDKN2B, FLT1, SDHC, HRAS, TSC2, PARP3, BRCA2, BARD1, ASXL1, BRAF, RARA, CUL3, IDH1

Column: jitc-13-3-s004.xlsx-TableS5-Unnamed_10
Genes (35): BRCA2, KRAS, U2AF1, CARD11, ALOX12B, HRAS, IKBKE, CDC73, CEBPA, PDGFRB, FOXL2, MLH1, FLT1, SOX2, CTNNA1, IDH1, BAP1, NOTCH3, HSD3B1, VHL, TSC1, TERT, FGF10, PDCD1LG2, BARD1, BRAF, CDKN2B, ASXL1, BRIP1, SOX9, STK11, ERRFI1, ALK, XRCC2, KEL

Column: jitc-13-3-s004.xlsx-TableS5-Unnamed_11
Genes (37): CUL3, CTNNA1, BRAF, HNF1A, STK11, BRIP1, TSC2, HRAS, BARD1, FLT1, IKBKE, SOX9, MLH1, GID4, ARFRP1, CD79A, U2AF1, BTK, GNA13, ALOX12B, FGF10, PBRM1, RAD51C, BRCA2, GABRA6, CARD11, CEBPA, RARA, ASXL1, TSC1, TP53, FAS, IDH1, CDKN2B, RBM10, NKX2-1, CSF1R

Column: jitc-13-3-s004.xlsx-TableS7-Feature_popularity_within_12_models
Genes (13): CTNNA1, U2AF1, BRAF, FLT1, ASXL1, BRIP1, CDKN2B, HRAS, STK11, IDH1, FGF10, BARD1, BRCA2

Column: jitc-13-3-s004.xlsx-TableS7-Unique_gene_mutation_features
Genes (60): TSC2, ABL1, HSD3B1, CEBPA, BARD1, RAD51C, GABRA6, KRAS, PBRM1, JAK1, TERT, RARA, TNFAIP3, CTNNA1, VHL, SDHD, QKI, STK11, TSC1, NKX2-1, IKBKE, NOTCH3, NFE2L2, SOX9, BRAF, SOX2, EZH2, GNA13, U2AF1, ALOX12B, PARP1, PIK3CA, MYC, BRIP1, CUL3, FLT1, CDKN2B, FAS, FGF10, ACVR1B, HRAS, CCNE1, CD79A, FOXL2, CDK12, CARD11, IDH1, MLH1, PDGFRB, BTK, TP53, POLE, SDHC, MDM4, ASXL1, RBM10, ESR1, BRCA2, CSF1R, STAT3

Column: jitc-13-3-s004.xlsx-TableS7-Unnamed_7
Genes (60): FGFR2, U2AF1, PAX5, KLHL6, ASXL1, ALOX12B, MAP3K13, CD79A, NF1, MAP3K1, NBN, TERT, BARD1, ARFRP1, JAK1, TSC1, PDGFRA, PDGFRB, CHEK2, JAK2, GNAS, FGF10, CCNE1, MYC, DDR2, PTEN, BRAF, CDKN2B, BRIP1, SF3B1, FGF6, GATA6, XRCC2, IDH1, CTNNA1, MLH1, IKBKE, BRCA2, FANCC, RARA, TSC2, PIK3CA, FH, PDCD1LG2, NFE2L2, AKT2, BCL6, BAP1, CDK6, WT1, CSF1R, HRAS, NF2, FLT1, STK11, TNFRSF14, ZNF703, GABRA6, NOTCH3, FGF19

Column: jitc-13-3-s004.xlsx-TableS7-Unnamed_8
Genes (59): EGFR, FGF19, PDGFRA, U2AF1, PTEN, PIK3C2G, NOTCH3, TSC1, CSF1R, BARD1, NF2, TERT, STK11, FAS, CDKN2B, PDGFRB, PDCD1LG2, MAP3K1, PIK3CA, XRCC2, FLT1, CDC73, JAK2, RARA, ERBB4, FOXL2, HSD3B1, BRCA2, MLH1, NFE2L2, JAK1, NFKBIA, IKBKE, TP53, MYC, PARP2, KEAP1, PAX5, FGFR2, DDR2, MAP3K13, ALOX12B, BRIP1, FGF10, EZH2, ALK, CTNNA1, ZNF703, ERRFI1, NF1, JUN, BCL6, SMAD4, SDHC, BRAF, FANCC, ASXL1, DNMT3A, ARFRP1

Column: jitc-13-3-s004.xlsx-TableS7-Feature_overlap_between_all_Inputs
Genes (57): TERT, CSF1R, FANCC, FAS, MLH1, PDCD1LG2, FGF10, STK11, BARD1, IKBKE, SOX9, CEBPA, PDGFRA, BRAF, JAK1, BRIP1, ERRFI1, BRCA2, CUL3, DDR2, NKX2-1, PAX5, CDKN2B, CDK12, XRCC2, CCNE1, MAP3K1, CDC73, NBN, PBRM1, PIK3CA, PDGFRB, TSC1, RARA, HSD3B1, GABRA6, AKT2, MYC, FLT1, CTNNA1, TSC2, FOXL2, EZH2, ASXL1, CD79A, GNA13, ALK, BAP1, SOX2, ZNF703, NFE2L2, U2AF1, IDH1, ARFRP1, NOTCH3, GID4, ALOX12B

Column: jitc-13-3-s004.xlsx-TableS8-Unnamed_0
Genes (81): FGF10, GABRA6, BAP1, QKI, IDH1, IKBKE, NFE2L2, ASXL1, BRAF, STAT3, SOX9, CARD11, FOXL2, SDHD, TNFAIP3, DDR2, CDKN2B, HRAS, GID4, STK11, AKT2, HSD3B1, CEBPA, FLT1, TERT, BCL2, BARD1, RARA, RBM10, BRIP1, JAK1, PDGFRA, ALOX12B, NKX2-1, TSC2, CDK12, SOX2, MDM4, ZNF703, PIK3CA, KRAS, NBN, POLE, PAX5, TP53, CDC73, RAD51C, ARFRP1, PARP1, PDGFRB, HNF1A, CUL3, VHL, FAS, FANCC, BRCA2, SDHC, CSF1R, PBRM1, MLH1, MAP3K1, CCNE1, EZH2, ABL1, PDK1, KEL, U2AF1, CD79A, NOTCH3, ACVR1B, GNA13, MYC, ALK, ESR1, TSC1, CTNNA1, PDCD1LG2, BTK, ERRFI1, XRCC2, PARP3

Column: jitc-13-3-s004.xlsx-TableS8-Unnamed_13
Genes (7): MEF2B, FGFR2, ERBB2, NOTCH3, NF2, CCNE1, EZH2
